Gene lists read by software from the paper's tables and supplementary files (Rummagene). Names were converted to human gene symbols, whatever the organism studied; row order is not kept.

Genes (8): CACNA1C HCN4 KCNE1 KCNH2 KCNJ2 KCNQ1 SCN3B SCN5A
Column: v1.xml-Table_1-Gene

Genes (6): ANK2 CACNA1C KCNH2 KCNQ1 RUNX2 SCN5A
Column: v1.xml-Table_1-Disease

Paper: PMC2921896
